Paper: PMC5732791
Source: Rummagene, which extracts columns of genes from supplementary tables. Genes are given as human symbols even where the study used another organism, and not in the table's order.

Column: oncotarget-08-104113.nxml--Gene
Caption: some variations were seen in counterpart normal lung tissues but not cancer samples (Table **1**)  Genomic variations in CNCs of 11 patients with LUADATG16L2CEP250MYO1CPNPLA2TMC6ZNF521ANKS1ABBS12C9orf66FAM186AHIST1H1DHLA-DRB1UNC93ADMKNZNF259SRA1TPSAB1TPSD1GPC3TPTE2CD33PCMTD1RNASE8HGC6.3SYNJ1MADCAM1NEFH
Genes (25): ATG16L2, UNC93A, GPC3, MYO1C, MADCAM1, TPTE2, DMKN, PCMTD1, RNASE8, CEP250, CD33, ANKS1A, PNPLA2, SYNJ1, NEFH, TPSD1, HLA-DRB1, SRA1, ZNF521, BBS12, FAM186A, TPSAB1, TMC6, H1-3, ZPR1
